Paper: PMC3485301
Gene lists read by software from the paper's tables and supplementary files (Rummagene). Names were converted to human gene symbols, whatever the organism studied; row order is not kept.

Column: pone.0047537.pdf-23-Unnamed_11
Genes (33): CYP2R1, IFITM3, IFITM1, CHRNA10, LSP1, TRIM34, CDKN1C, KCNQ1, C11orf21, UBQLNL, AMPD3, DENND5A, SIGIRR, DCHS1, IRF7, FHIP1B, RPL27A, TRIM21, TRIM22, TRIM66, TNNI2, DENND2B, TMEM80, TRIM6, PGGHG, ZBED5, MICAL2, SPON1, DNHD1, SCUBE2, IFITM2, RPLP2, CAVIN3
